Source: Rummagene, which extracts columns of genes from supplementary tables. Genes are given as human symbols even where the study used another organism, and not in the table's order.

Genes (11): MCL1, CDKN1A, ACTB, DDIT3, VIM, GSTO1, CTNNA1, IL6, CD59, ITGA5, KRT18
Column: fcimb-15-1613386.nxml-Table_1-Functional_Category_a

Genes (21): GSTO1, RHOA, ITGA3, CD59, UBC, TUBA4A, GAPDH, KRT18, MCL1, RPL13A, ACTB, CDKN1A, VIM, GRB2, CASP4, DDIT3, CTNNA1, ITGA5, RND3, IL6, HLA-C
Column: fcimb-15-1613386.nxml-Table_2-Genea

Paper: PMC12234574
